Paper: PMC5636978
Gene lists read by software from the paper's tables and supplementary files (Rummagene). Names were converted to human gene symbols, whatever the organism studied; row order is not kept.

Column: cddis2017433a.nxml--Genec
Caption: identified proteins, including Uniprot access number, peptide sequence and protein description, were provided in **Table 1**  Proteins identified in MS/MSSLC27A3LRP6MKKSDOCK9HOXA2
Genes (5): DOCK9, SLC27A3, HOXA2, MKKS, LRP6
